Source: Rummagene, which extracts columns of genes from supplementary tables. Genes are given as human symbols even where the study used another organism, and not in the table's order.

Genes (101): ABAT, ACHE, ACTA2, ADCYAP1, ADRA1A, ADRA2A, ADRB1, ADRB2, AHR, AKR1B1, AKR1C1, AKR1C3, AKT1, ALOX5, AOC3, APOA1, APOB, AR, ATP5F1B, BAX, BCHE, BCL2, BDNF, BMP4, CA2, CALM3, CASP1, CASP3, CASP9, CAT, CCNA2, CCND1, CDC25B, CDH1, CDK2, CDK4, CHRM1, COL1A1, CTSD, CYP1A1, CYP2B6, CYP3A4, EDN1, EIF6, ESR1, ESR2, FASN, FDPS, FN1, GLIPR2, GOT1, GRIA1, GRIA2, GRIN3A, GSK3B, GSTP1, GUSB, HDC, HMGCR, HMOX1, HP, HTR3A, IFNG, IL1B, IL2, IL4, KCNH2, KDR, LCT, LPL, MAOB, MAPK3, MMP2, MMP9, MOGAT2, NCOA1, NFKBIA, NGF, NOS2, NOS3, NR3C1, NR3C2, PDHX, PGR, PPARA, PPARGC1A, PRKCB, PRSS1, PSMD3, PTGS1, PTGS2, RB1, RXRA, SCN5A, SELE, SLC6A2, SLC6A3, SMAD2, SOD1, TNF, TP53
Column: table9.xlsx-potential_targets-Unnamed_1
Caption: Click here for additional data file

Genes (256): ABAT, ABO, ACACA, ACACB, ACHE, ACOT13, ADH1B, ADH1C, AGXT2, AHR, AKR1C1, AKR1C2, AKR1C3, AKR1D1, ALDH1L1, ALDH2, ALOX5, AMN, AMT, AMY2A, AMY2B, ANXA1, AR, ARF1, ATIC, ATP1A1, ATP1A2, ATP1A3, ATP2A1, ATP6V1C1, AURKB, B3GAT1, BCAT2, BCHE, BCL2, CACNA1A, CACNA1B, CACNA1C, CACNA1D, CACNA1F, CACNA1G, CACNA1H, CACNA1I, CACNA1S, CACNA2D1, CACNA2D2, CACNA2D3, CACNB1, CACNB2, CACNB3, CACNB4, CACNG1, CASP3, CBR1, CES1, CLEC4E, CNR1, CNR2, COMT, COX4I1, COX5A, COX5B, COX6A2, COX6B1, COX6C, COX7A1, COX7B, COX7C, COX8A, CTRB1, CUBN, CYP11B2, CYP17A1, CYP19A1, CYP1A1, CYP1B1, DBI, DDX6, DGKA, DHFR, DHFR2, DNMT1, EDNRA, ESR1, ESR2, ESRRG, FAAH, FABP6, FECH, FOLR1, FOLR2, FOLR3, FTCD, GABRA1, GABRA2, GABRA3, GABRA4, GABRA5, GABRA6, GABRB1, GABRB2, GABRB3, GABRD, GABRE, GABRG1, GABRG2, GABRG3, GABRP, GABRQ, GART, GLRA3, GLT6D1, GLTP, GPBAR1, GSTP1, HAO1, HCAR2, HCAR3, HIF1A, HIF1AN, HLCS, HMGCR, HPGDS, HSD11B1, HSD11B2, HSD17B1, HSD17B11, HSD3B1, IL1B, IL6, ISYNA1, ITGAL, ITGB2, ITPR1, KYNU, LCN2, LCT, LGALS3, LPL, LSS, LTF, MAOB, MBL2, MCCC1, MCCC2, ME2, MIF, MMAA, MMAB, MMACHC, MMUT, MT-CO1, MT-CO2, MT-CO3, MTFMT, MTHFD1, MTHFD2, MTHFR, MTR, MTRR, MTTP, NAGA, NCOA1, NCOA2, NFKB1, NFKB2, NNMT, NQO2, NR1H4, NR1I2, NR1I3, NR3C1, NR3C2, OPRK1, ORM1, PAEP, PAPSS1, PC, PCCA, PCCB, PCYT1A, PCYT1B, PDHB, PGR, PHOSPHO1, PIK3CA, PIK3CG, PIK3R1, PKLR, PKM, PLA2G1B, PLA2G2E, PLD1, PLD2, PLK1, PPARD, PPP1CC, PPP2CA, PPP2CB, PREP, PRKCA, PRKCB, PTGS1, PTGS2, QPRT, RARG, RHO, RORA, RXRA, SCN2A, SCN4A, SEC14L2, SEC14L3, SEC14L4, SERPINA1, SHBG, SHMT1, SHMT2, SLC16A1, SLC16A2, SLC16A3, SLC16A4, SLC16A5, SLC16A6, SLC16A7, SLC16A8, SLC19A2, SLC25A4, SLC5A6, SLCO1B3, SOAT1, SOAT2, SRC, SRD5A1, SRD5A2, SRD5A3, SULT2A1, SULT2B1, TCN1, TGFBR2, TNF, TOP2A, TOP2B, TPK1, TRDMT1, TREM1, TRPA1, TRPM8, TRPV1, TRPV3, TUBA4A, TUBB, TYMS, TYR, VDR, YWHAE
Column: table4.xlsx-Table_S4-Unnamed_1; table4.xlsx-Table_S4-Unnamed_2
Caption: Click here for additional data file

Genes (5): CAT, GAPDH, HMOX1, NQO1, SOD1
Column: table3.docx-0-Genes
Caption: Click here for additional data file

Genes (1013): A2ML1, ABCA1, ABCA12, ABCA3, ABCB6, ABCC2, ABCC6, ABCC8, ABCC9, ABCG5, ABCG8, ACAD9, ACADVL, ACAT1, ACD, ACTA2, ACTC1, ACTN2, ACTN4, ACVRL1, ADA, ADA2, ADAMTS13, ADAMTSL2, ADAMTSL4, ADAR, ADCY5, ADCY6, ADRB2, AGA, AGPAT2, AGRN, AGXT, AHCY, AIFM1, AIMP2, AIP, AKAP10, AKAP9, AKR1D1, AKT1, ALAS2, ALDH18A1, ALDH7A1, ALDOB, ALG10B, ALG12, ALG2, ALG6, ALMS1, ALOX5, ALX4, AMACR, ANG, ANK1, ANK2, ANO6, ANTXR1, ANXA11, APC, APOA1, APOA5, APOB, APOC3, APOE, ARHGAP31, ARL6, ARMC5, ARX, ATM, ATP5F1A, ATP6V0A2, ATP6V1A, ATP6V1E1, ATRX, ATXN2, ATXN7, B2M, B4GALT1, BAG3, BANF1, BBIP1, BBS1, BBS10, BBS12, BBS2, BBS4, BBS5, BBS7, BBS9, BCL11B, BCS1L, BMP2, BMPER, BMPR2, BRAF, BRAT1, BRCA2, BSCL2, BTNL2, C3, C4A, CACNA1C, CACNA1D, CACNA1H, CACNA1S, CACNB2, CALM1, CALM2, CALR, CARD11, CARMIL2, CASP8, CASQ2, CASR, CAV1, CAV3, CAVIN1, CBS, CC2D2A, CCDC28B, CCL11, CCND1, CD19, CD2AP, CD46, CD55, CD79A, CD79B, CD81, CDC45, CDC6, CDH23, CDON, CDSN, CDT1, CEP164, CEP19, CEP290, CETP, CFAP298, CFAP410, CFB, CFH, CFHR1, CFHR3, CFI, CFTR, CHAT, CHCHD10, CHD1, CHMP2B, CHRNA1, CHRNB1, CHRND, CHRNE, CLCF1, CLCN2, CLCNKB, CLEC7A, CLIC2, CNBP, CNTNAP1, COA8, COG4, COG7, COL13A1, COL1A1, COL1A2, COL2A1, COL3A1, COL4A1, COL4A3, COL4A4, COL4A5, COL5A1, COLQ, COMT, COPA, COQ4, COQ7, COQ9, COX10, COX14, COX20, COX4I2, COX6B1, COX7B, COX8A, CP, CPOX, CPT1A, CPT2, CR2, CREBBP, CRELD1, CRLF1, CSF2RA, CSF2RB, CSPP1, CSRP3, CSTA, CTC1, CTLA4, CTNNA3, CTNNB1, CTRC, CUL3, CYB5A, CYB5R3, CYBA, CYBB, CYP11B1, CYP11B2, CYP17A1, CYP21A2, CYP27A1, CYP7B1, DBH, DCTN1, DDOST, DDX41, DES, DIS3L2, DKC1, DLD, DMD, DMPK, DNA2, DNAAF1, DNAAF11, DNAAF3, DNAAF4, DNAAF5, DNAJB11, DNAJB6, DNAJC19, DNASE1L3, DNMT3B, DOCK8, DOK7, DOLK, DPM3, DPP6, DRC2, DRC4, DSC2, DSG2, DSP, DST, DTNA, DYNC2LI1, DYRK1B, ECE1, EDA, EDN1, EFEMP2, EFL1, EFTUD2, EGFR, EIF2AK4, ELAC2, ELN, ELOVL4, ELP1, EMD, ENG, ENPP1, EP300, EPB42, EPG5, EPHB4, EPOR, ERBB4, ERCC2, ERCC4, ERCC6, ERCC8, ERF, ESR1, ETFA, ETFB, ETFDH, ETHE1, EVC, EVC2, EXT2, EYA4, F10, F11, F12, F13A1, F13B, F2, F5, F7, F8, F9, FAH, FAM20C, FAS, FASTKD2, FBLN5, FBN1, FBP1, FBXL4, FCGR2A, FCGR2C, FGA, FGB, FGD1, FGF23, FGF8, FGFR1, FGFR2, FGFR3, FGG, FH, FHL1, FIG4, FLAD1, FLCN, FLG, FLNA, FLNC, FMO3, FMR1, FN1, FOXC2, FOXE3, FOXF1, FOXP3, FSHR, FUCA1, FUS, FUZ, FXN, G6PC1, GAA, GANAB, GATA1, GATA2, GATA4, GATA5, GATA6, GATAD1, GBA1, GCH1, GDAP1, GDF2, GDNF, GFI1B, GGCX, GJA1, GJA5, GLA, GLB1, GLE1, GLI1, GLI2, GLUL, GMNN, GNA11, GNAI2, GNAI3, GNAQ, GNAS, GNB5, GNE, GNPTAB, GP1BA, GP1BB, GP9, GPC3, GPC4, GPD1L, GPR101, GPX4, GRHL2, GTF2H5, GTPBP3, GUCY1A1, GYG1, HABP2, HADH, HADHA, HADHB, HAMP, HBA1, HBA2, HBB, HBG2, HCCS, HCN4, HFE, HGD, HJV, HLA-B, HLA-DRB1, HLA-G, HLCS, HMBS, HMGCL, HMOX1, HNF1A, HNF4A, HNMT, HNRNPA1, HNRNPA2B1, HPSE2, HRAS, HRG, HSD11B2, HSD3B7, HSPG2, HTRA2, HYDIN, ICOS, IDH1, IDH2, IDS, IDUA, IFIH1, IFNG, IFT172, IFT27, IFT52, IFT54, IFT81, IKBKG, IKZF1, IL10, IL12B, IL13, IL17F, IL17RA, IL17RC, IL1RN, IL21R, IL23R, IL2RG, IL4R, INVS, IQCB1, IRF5, ISCU, ITGA2B, ITGA3, ITGA8, ITGB3, JAK2, JPH2, JUP, KAT6A, KAT6B, KCNA1, KCNA5, KCND3, KCNE1, KCNE2, KCNE3, KCNH2, KCNJ10, KCNJ11, KCNJ18, KCNJ2, KCNJ5, KCNJ6, KCNK3, KCNQ1, KCTD1, KIF11, KIF1B, KLHL3, KLHL7, KLKB1, KNG1, KRAS, KRT18, KRT8, KYNU, LAMA2, LAMA3, LAMB2, LAMB3, LAMC2, LAMP2, LARS1, LARS2, LCAT, LDB3, LDLR, LDLRAP1, LEMD3, LGI4, LIFR, LIG4, LIPC, LIPI, LIPT1, LMAN1, LMNA, LMX1B, LOX, LPL, LRBA, LRIG2, LRP4, LRP6, LTBP3, LTBP4, LYRM4, LYST, LYZ, LZTFL1, LZTR1, MAFB, MAP2K1, MAPRE2, MAPT, MATR3, MAX, MC4R, MCFD2, MDH2, MECP2, MEF2A, MEFV, MEGF10, MEN1, MET, MFAP5, MGAT2, MGME1, MGP, MKKS, MKS1, MLXIPL, MMAA, MMAB, MMACHC, MMP1, MPC1, MPDU1, MPI, MPL, MRPL3, MRPS14, MS4A1, MS4A2, MT-ATP6, MT-CO1, MT-CO2, MT-CO3, MT-CYB, MT-ND1, MT-ND2, MT-ND4, MT-ND4L, MT-ND5, MT-ND6, MTFMT, MTHFR, MTO1, MTTP, MUC1, MUC5B, MUC7, MUSK, MVK, MYD88, MYH11, MYH6, MYH7, MYH9, MYL2, MYL3, MYL4, MYLK, MYMK, MYO9A, MYOZ2, MYPN, NAA10, NAGS, NBAS, NBEAL2, NBN, NCF1, NCF2, NCF4, NDUFAF1, NDUFAF3, NDUFB11, NDUFB8, NDUFS2, NEB, NEFH, NEK1, NEK9, NEXN, NF1, NFIX, NFKB1, NFKB2, NFU1, NGLY1, NHP2, NKX2-1, NKX2-5, NLRC4, NME1, NOD2, NODAL, NOP10, NOS3, NOTCH1, NOTCH2, NOTCH3, NPC1, NPC2, NPHP1, NPHP3, NPHP4, NPM1, NPPA, NR1H4, NR2F2, NR3C1, NR3C2, NRAS, NSMCE2, NSMCE3, NSUN2, NUMA1, NUP155, ODAD2, ODAD3, OFD1, OPA1, OPTN, ORAI1, ORC1, ORC4, ORC6, OSGEP, OSTM1, OTX2, PAM16, PARN, PAX3, PAX8, PCCA, PCCB, PCK1, PCSK9, PDE11A, PDE3A, PDE4D, PDE8B, PDGFRA, PEPD, PET100, PEX1, PEX10, PEX11B, PEX12, PEX13, PEX14, PEX16, PEX19, PEX2, PEX26, PEX3, PEX5, PEX6, PEX7, PFN1, PGM1, PGM3, PHOX2B, PHYH, PIEZO1, PIGA, PIGM, PIGT, PIK3CA, PKD1, PKD2, PKHD1, PKP2, PLA2G7, PLAT, PLCB4, PLCG2, PLEC, PLG, PLIN1, PLN, PLOD1, PMM2, PNKD, PNPLA2, POLG, POLG2, POMT1, PON1, POPDC1, POR, POU3F4, POU6F2, PPA2, PPARG, PPOX, PRDM16, PRDX1, PRF1, PRKACA, PRKAG2, PRKAR1A, PRKCD, PRKG1, PROC, PROS1, PRPH, PRRT2, PRRX1, PRSS1, PRSS2, PSEN1, PSEN2, PSMB8, PTCH1, PTEN, PTGER2, PTH1R, PTPN11, PTPN22, PUF60, RAB3GAP2, RAF1, RAPSN, RARA, RASA1, RBM20, RBM8A, REST, RET, RFT1, RHOH, RIT1, RNASEH2A, RNASEH2B, RNASEH2C, RNF168, RNF6, RPGR, RPGRIP1L, RPL11, RPL15, RPL18, RPL26, RPL27, RPL35, RPL35A, RPL5, RPS10, RPS15A, RPS17, RPS19, RPS24, RPS26, RPS27, RPS28, RPS29, RPS6KA3, RPS7, RRM2B, RTEL1, RYR1, RYR2, SALL4, SAMHD1, SC5D, SCGB3A2, SCN10A, SCN1B, SCN2A, SCN2B, SCN3B, SCN4A, SCN4B, SCN5A, SCN9A, SCNN1A, SCNN1B, SCNN1G, SCO1, SCO2, SDCCAG8, SDHA, SDHAF2, SDHB, SDHC, SDHD, SELENON, SERAC1, SERPINA1, SERPINA6, SERPINC1, SERPIND1, SERPINF2, SERPING1, SETBP1, SFTPA2, SFTPB, SFTPC, SGCD, SGO1, SH2B3, SHH, SIK1, SIK3, SIX3, SLC12A3, SLC17A5, SLC18A3, SLC19A2, SLC22A5, SLC25A1, SLC25A15, SLC25A20, SLC25A26, SLC25A3, SLC25A4, SLC2A1, SLC2A10, SLC30A10, SLC35A1, SLC37A4, SLC40A1, SLC4A1, SLC52A2, SLC52A3, SLC5A7, SLC7A7, SMAD3, SMAD4, SMAD6, SMARCAL1, SMPD1, SNAP25, SNAP29, SNTA1, SOD1, SON, SOS1, SOS2, SOX10, SOX9, SPAG1, SPECC1L, SPINK1, SPINK5, SPRY2, SPTA1, SPTB, SQSTM1, SRD5A3, SRY, SSR4, STAT1, STAT4, STAT5B, STIM1, STN1, STT3B, STX11, STX16, SUFU, SUGCT, SURF1, SYNE1, SYNE2, SYT2, TAB2, TACO1, TAF15, TALDO1, TANGO2, TAP1, TAP2, TAPBP, TARDBP, TBC1D24, TBK1, TBL1XR1, TBX1, TBX21, TBX3, TBX4, TBX5, TCAP, TCF4, TDP2, TECRL, TEK, TERT, TET2, TF, TFAM, TGFB1, TGFB2, TGFB3, TGFBR1, TGFBR2, TGIF1, TGM5, THBD, THPO, TINF2, TK2, TLL1, TMEM127, TMEM237, TMEM43, TMEM67, TMEM70, TNF, TNFRSF11A, TNFRSF11B, TNFRSF13B, TNFRSF13C, TNFRSF1A, TNNC1, TNNI3, TNNI3K, TNNT2, TNXB, TOP3A, TP53, TPI1, TPM1, TPM2, TPM3, TRAF3IP2, TRAIP, TRAK1, TRDN, TREM2, TREX1, TRIM32, TRIM37, TRIP11, TRIP13, TRIP4, TRMT5, TRMU, TRPC6, TRPM4, TSC1, TSC2, TSHR, TSPYL1, TSR2, TTC8, TTN, TTPA, TTR, TUBB, TUBB4A, TWNK, UBE3B, UBQLN2, UCP2, UNC13D, USB1, USP18, USP8, USP9X, VAC14, VAMP1, VANGL1, VAPB, VCL, VCP, VHL, VKORC1, VPS33A, VWF, WAS, WDPCP, WDR19, WDR35, WIPF1, WNK1, WNK4, WRAP53, WRN, WT1, WWOX, XIAP, XK, XPNPEP3, XYLT1, XYLT2, YY1AP1, ZBTB16, ZBTB24, ZIC2, ZMPSTE24, ZMYND10, ZNF687
Column: table5.xlsx-Table_S5-Unnamed_1
Caption: Click here for additional data file

Genes (2391): AADAT, ABCA1, ABCA4, ABCB1, ABCB11, ABCB4, ABCC1, ABCC2, ABCC4, ABCC9, ABCG1, ABCG5, ABL1, ABL2, ACACB, ACAT1, ACE, ACE2, ACHE, ACKR3, ACKR5, ACLY, ACO2, ACP3, ACR, ACVR1, ACVR1B, ACVR2A, ACVR2B, ACVRL1, ADA, ADAM10, ADAM17, ADAM30, ADAM33, ADAM8, ADAMTS1, ADAMTS4, ADAMTS5, ADCY2, ADCY5, ADCYAP1, ADCYAP1R1, ADGRB1, ADGRE5, ADH1A, ADH7, ADIPOQ, ADK, ADM, ADM2, ADORA1, ADORA2A, ADORA2B, ADORA3, ADRA1A, ADRA1B, ADRA1D, ADRA2A, ADRA2B, ADRA2C, ADRB1, ADRB2, ADRB3, AFP, AGER, AGK, AGPAT1, AGPAT2, AGR2, AGRP, AGT, AGTR1, AGTR2, AGXT, AHCY, AHR, AHSG, AICDA, AIF1, AKR1A1, AKR1B1, AKR1C3, AKT1, AKT2, AKT3, ALAD, ALB, ALCAM, ALDH2, ALDH3A2, ALOX12, ALOX15, ALOX5, ALOX5AP, ALPG, ALPL, AMD1, AMOT, AMY2A, ANG, ANGPT1, ANGPT2, ANGPTL3, ANGPTL4, ANPEP, ANXA10, ANXA2, ANXA2R, ANXA5, ANXA8, AOAH, AOC1, APC2, APCS, APEH, APEX1, APH1A, APH1B, APLN, APLNR, APOA1, APOA2, APOA4, APOB, APOC3, APOE, APOH, APP, AQP1, AQP9, AR, ARAF, AREG, ARF1, ARG2, ARL2, ARRB1, ARRB2, ARSA, ARSB, ASIC2, ASIC3, ASPH, ASRGL1, ATAD2, ATF3, ATF4, ATG2B, ATG7, ATIC, ATM, ATP1A1, ATP1A2, ATP1A3, ATP1B1, ATP1B2, ATP1B3, ATP2A2, ATP4A, ATP4B, ATP6V1A, ATR, AURKA, AURKB, AURKC, AVP, AVPR1A, AVPR1B, AVPR2, AXL, BACE2, BAGE, BAK1, BAZ2A, BAZ2B, BBC3, BCAT2, BCL2, BCL2L1, BCL2L2, BDKRB1, BDKRB2, BDNF, BECN1, BET1, BGN, BIRC2, BIRC3, BIRC5, BIRC7, BLK, BMI1, BMP1, BMP10, BMP2, BMP2K, BMP4, BMPR2, BMX, BPHL, BPI, BRAF, BRCA2, BRD1, BRD2, BRD3, BRD4, BRD7, BRD9, BRDT, BRPF1, BRPF3, BRS3, BRSK1, BRSK2, BSG, BST2, BTG1, BTNL3, BUB1, C1QB, C1S, C3, C3AR1, C5, C5AR1, CA1, CA12, CA2, CA4, CA6, CA9, CACNA1A, CACNA1C, CACNA1D, CACNA1E, CACNA1F, CACNA1G, CACNA1H, CACNA1I, CACNA1S, CACNA2D2, CACNA2D3, CAD, CALCA, CALCR, CALCRL, CALY, CAMK2A, CAMK2B, CAMK2D, CAMK2G, CAMKK1, CAMKK2, CAMP, CAPN2, CARM1, CASP1, CASP2, CASP3, CASP4, CASP5, CASP6, CASP7, CASP8, CASP9, CASR, CAT, CATSPER1, CATSPER2, CATSPER3, CATSPER4, CAV1, CBL, CBLB, CBR1, CBS, CBX7, CCK, CCKAR, CCKBR, CCL11, CCL2, CCL20, CCL21, CCL22, CCL3, CCL5, CCN1, CCN2, CCN4, CCN6, CCNA2, CCNB1, CCND1, CCND3, CCNE1, CCNE2, CCR1, CCR10, CCR2, CCR3, CCR4, CCR5, CCR7, CCR8, CCR9, CD14, CD160, CD163, CD19, CD1A, CD2, CD200, CD209, CD22, CD24, CD248, CD27, CD276, CD28, CD300A, CD320, CD33, CD34, CD36, CD37, CD38, CD3E, CD3G, CD4, CD40, CD40LG, CD44, CD46, CD47, CD5, CD52, CD55, CD58, CD59, CD6, CD69, CD70, CD74, CD79B, CD80, CD83, CD86, CD9, CDA, CDC25A, CDC25B, CDC25C, CDC42BPA, CDC7, CDCA8, CDH1, CDH11, CDH2, CDH3, CDH5, CDK1, CDK11B, CDK18, CDK2, CDK3, CDK4, CDK5, CDK5R1, CDK7, CDK8, CDK9, CDKL1, CDKL2, CDKN1A, CDKN1B, CDKN1C, CDKN2A, CDKN2C, CEACAM3, CEACAM5, CEACAM6, CEBPB, CEL, CENPE, CERK, CES1, CETP, CFB, CFD, CFH, CFI, CFLAR, CFP, CFTR, CGA, CGB3, CHEK1, CHEK2, CHIA, CHIT1, CHKA, CHMP4B, CHN2, CHPF, CHRM1, CHRM2, CHRM3, CHRM4, CHRM5, CHRNA1, CHRNA10, CHRNA2, CHRNA3, CHRNA4, CHRNA5, CHRNA7, CHRNA9, CHRNB2, CHRNB4, CHRNE, CHST5, CHUK, CLCA1, CLCF1, CLCN1, CLCN3, CLCN6, CLCN7, CLCNKA, CLCNKB, CLDN18, CLDN4, CLEC9A, CLK1, CLK2, CLK3, CLK4, CLU, CMA1, CMKLR1, CNGA1, CNGA2, CNGA3, CNGB3, CNP, CNR1, CNR2, CNTF, CNTFR, CNTLN, CNTN1, CNTN2, COASY, COL18A1, COL1A2, COL6A3, COL7A1, COMT, COP1, COPS5, COX17, CPA1, CPB1, CPB2, CPE, CPM, CPN1, CPS1, CR1, CR2, CRAT, CREB1, CREBBP, CRH, CRHBP, CRHR1, CRHR2, CRIPTO, CRK, CRLF2, CRP, CRTC1, CRTC2, CRY1, CRYAA, CRYBB1, CRYZ, CS, CSE1L, CSF1, CSF1R, CSF2, CSF2RA, CSF2RB, CSF3, CSK, CSNK1A1, CSNK1D, CSNK1E, CSNK1G1, CSNK1G2, CSNK1G3, CSNK2A1, CSNK2A2, CTAG1B, CTCFL, CTF1, CTH, CTLA4, CTNNB1, CTPS1, CTRC, CTSA, CTSB, CTSC, CTSD, CTSE, CTSF, CTSG, CTSH, CTSK, CTSL, CTSS, CTSV, CUBN, CUL3, CUL7, CX3CL1, CX3CR1, CXCL1, CXCL10, CXCL12, CXCL13, CXCL2, CXCL8, CXCR1, CXCR2, CXCR3, CXCR5, CXCR6, CXXC5, CYBB, CYP11A1, CYP11B1, CYP11B2, CYP17A1, CYP19A1, CYP1B1, CYP24A1, CYP26A1, CYP2A6, CYP2B6, CYP2C9, CYP2D6, CYP3A4, CYP46A1, CYSLTR2, CYTH2, DAAM2, DAG1, DAGLA, DAGLB, DAO, DAPK3, DBH, DCK, DCLK1, DCLK2, DCLK3, DCN, DCPS, DCT, DDC, DDIT4, DDR1, DDR2, DDX5, DEFB4A, DEK, DFFA, DFFB, DGAT1, DHCR24, DHFR, DHPS, DIABLO, DICER1, DIO1, DKK1, DKK2, DKK3, DLG4, DLK1, DLL4, DMD, DMPK, DNAJB1, DNASE1, DNMT1, DNMT3B, DNPEP, DOT1L, DPEP1, DPP10, DPP4, DPP7, DPP8, DPP9, DPYD, DRD1, DRD2, DRD3, DRD4, DRD5, DSG3, DUSP1, DUSP10, DUSP5, DUSP8, DUSP9, DUT, DYRK1A, DYRK1B, DYRK2, DYRK3, DYRK4, DYSF, E2F1, E2F2, E2F3, EBI3, EBP, ECE1, ECE2, EDN1, EDNRA, EDNRB, EGF, EGFL6, EGFL7, EGFR, EGLN1, EGLN2, EGR1, EHMT1, EHMT2, EIF2AK1, EIF2AK2, EIF2AK3, EIF2AK4, EIF4E, EIF4EBP1, EIF4EBP2, EIF5A2, ELANE, ELAVL1, ELK3, ELP1, ENG, ENOX2, ENPEP, ENPP1, ENPP3, ENSA, ENTPD1, EP300, EPAS1, EPCAM, EPHA1, EPHA2, EPHA3, EPHA4, EPHA5, EPHA6, EPHA7, EPHA8, EPHB1, EPHB2, EPHB3, EPHB4, EPHB6, EPHX2, EPO, EPOR, EPRS1, EPX, ERAP1, ERAP2, ERBB2, ERBB3, ERBB4, EREG, ERF, ERN1, ESR1, ESRRA, ESRRB, ESRRG, ETS1, EZH1, EZH2, F10, F11, F11R, F12, F13B, F2, F2R, F2RL1, F2RL2, F2RL3, F3, F5, F7, F8, F9, FAAH, FAAH2, FABP1, FABP4, FABP5, FADS2, FANCF, FAP, FAS, FASLG, FASN, FBXO11, FCAR, FCER1G, FCER2, FCGR1A, FCGR2A, FCGR2B, FCGR3A, FCGR3B, FCGRT, FDFT1, FDPS, FDXR, FECH, FER, FES, FFAR1, FFAR2, FFAR3, FFAR4, FGF1, FGF10, FGF14, FGF18, FGF2, FGF21, FGF23, FGF4, FGF7, FGF8, FGFBP1, FGFR1, FGFR2, FGFR3, FGFR4, FGG, FGL2, FGR, FHIT, FHL1, FKBP4, FKBP5, FLNA, FLT1, FLT3, FLT4, FN1, FN3K, FNTA, FNTB, FOLR1, FOLR2, FOLR3, FOS, FOSL1, FOSL2, FOXC1, FOXC2, FOXM1, FOXO1, FOXQ1, FPR1, FPR2, FPR3, FSCN1, FSHB, FSHR, FST, FSTL3, FTH1, FURIN, FUT3, FYN, FZD7, G3BP1, G6PC1, G6PC2, G6PD, GAA, GABBR2, GABRA1, GABRA2, GABRA3, GABRA5, GABRB2, GABRD, GABRE, GABRG2, GABRP, GABRQ, GABRR1, GABRR2, GABRR3, GAD1, GAD2, GADD45B, GAL, GALC, GALE, GALNS, GALR1, GALR2, GALR3, GAPDH, GART, GAST, GATA3, GATA4, GBA1, GCG, GCGR, GCH1, GCK, GDF15, GDF2, GDF5, GDNF, GEM, GFRA3, GGH, GGPS1, GGT7, GH1, GHR, GHRL, GIP, GIPR, GJA1, GJA10, GJA3, GJA4, GJA5, GJA8, GJA9, GJB1, GJB2, GJB3, GJB4, GJB5, GJB6, GJB7, GJC1, GJC2, GJC3, GJD2, GJD3, GJD4, GJE1, GLA, GLI1, GLI2, GLIPR1, GLO1, GLP1R, GLP2R, GLRA1, GLRB, GLUL, GM2A, GMNN, GMPS, GNA11, GNAQ, GNE, GNG7, GNRH1, GNRHR, GOT1, GOT2, GP1BA, GP6, GPA33, GPBAR1, GPC3, GPD1, GPER1, GPI, GPNMB, GPR101, GPR119, GPR12, GPR132, GPR139, GPR17, GPR174, GPR18, GPR183, GPR3, GPR31, GPR32, GPR34, GPR35, GPR39, GPR55, GPR63, GPR84, GPR85, GPR87, GPR88, GPRC6A, GPX1, GRB2, GREM1, GRHL2, GRIA1, GRIA2, GRIA3, GRIA4, GRIK1, GRIK2, GRIK3, GRIK4, GRIK5, GRIN1, GRIN2B, GRIN2C, GRIN2D, GRK2, GRK3, GRK5, GRM1, GRM2, GRM3, GRM4, GRM5, GRM6, GRM7, GRM8, GRN, GRPR, GSK3A, GSK3B, GSN, GSR, GSTP1, GUCY1B1, GUCY2C, GUSB, GZMB, H1-3, H2AX, HAL, HAMP, HAVCR2, HAX1, HBB, HBEGF, HCAR1, HCAR2, HCAR3, HCK, HCN1, HCN2, HCN4, HCRT, HCRTR1, HCRTR2, HDAC10, HDAC2, HDAC3, HDAC4, HDAC5, HDAC6, HDAC7, HDAC8, HDAC9, HDC, HDGF, HEXIM1, HGF, HGFAC, HHAT, HIF1A, HIPK2, HLA-A, HLA-B, HLA-DQA1, HLA-DQB2, HLA-DRB1, HLA-DRB5, HMBS, HMGA1, HMGA2, HMGB1, HMGB2, HMGCR, HMGCS1, HMGCS2, HMOX1, HMOX2, HNF1A, HNF4A, HNMT, HNRNPA1, HNRNPA2B1, HOXA11, HOXA13, HOXA5, HOXA7, HOXB13, HP, HPD, HPGDS, HPN, HPSE, HRAS, HRC, HRH1, HRH2, HRH3, HRH4, HSD11B1, HSD11B2, HSD17B1, HSD17B4, HSF1, HSP90AA1, HSP90B1, HSPA12B, HSPA5, HSPA8, HSPA9, HSPB1, HSPB3, HSPB8, HSPD1, HSPE1, HSPG2, HTR1A, HTR1B, HTR1D, HTR1E, HTR1F, HTR2A, HTR2B, HTR2C, HTR3A, HTR3B, HTR5A, HTR6, HTR7, HTRA1, HTT, IAPP, IARS1, ICA1, ICAM1, ICOS, ICOSLG, ID1, ID2, IDE, IDH1, IDH2, IDO1, IDS, IFNA2, IFNA5, IFNA8, IFNAR1, IFNAR2, IFNB1, IFNG, IFNGR2, IFNL1, IFNL3, IFNW1, IGF1, IGF1R, IGF2, IGF2R, IGFBP1, IGFBP2, IGFBP3, IGFBP5, IGFBP6, IGFBP7, IKBKB, IKBKE, IL10, IL10RB, IL11, IL11RA, IL12A, IL12B, IL12RB2, IL13, IL13RA1, IL13RA2, IL15, IL15RA, IL16, IL17D, IL17RA, IL18, IL18RAP, IL19, IL1A, IL1B, IL1R1, IL1R2, IL1RAP, IL20, IL21, IL21R, IL22, IL23R, IL24, IL25, IL2RA, IL2RB, IL2RG, IL31, IL33, IL3RA, IL4, IL4R, IL5, IL5RA, IL6, IL6R, IL6ST, IL7, IL7R, IL9, ILK, IMPA2, IMPDH2, INPP1, INPP5D, INS, INSR, IRAK1, IRAK3, IRAK4, IRF1, IRF3, IRF8, IRS1, ISG15, ITCH, ITGA1, ITGA11, ITGA2, ITGA2B, ITGA4, ITGA5, ITGA6, ITGA8, ITGAE, ITGAL, ITGAM, ITGAV, ITGB1, ITGB2, ITGB3, ITGB4, ITGB5, ITGB6, ITGB7, ITGB8, ITK, ITPR1, ITPR2, ITPR3, JAG2, JAK1, JAK2, JUN, JUP, KAT2B, KAT6B, KCNA1, KCNA10, KCNA2, KCNA3, KCNA5, KCNA6, KCNA7, KCNB1, KCNB2, KCNC1, KCNC2, KCNC3, KCNC4, KCND1, KCNH1, KCNH3, KCNH5, KCNJ1, KCNJ11, KCNJ18, KCNJ2, KCNJ3, KCNJ4, KCNJ5, KCNJ6, KCNJ9, KCNK9, KCNMA1, KCNMB4, KCNN1, KCNN2, KCNN3, KCNN4, KCNQ1, KCNQ2, KCNQ3, KCNQ4, KCNQ5, KCNT1, KCNT2, KCNU1, KDM1A, KDM2A, KDM3A, KDM4C, KDM5A, KDM5B, KDM5C, KDM6B, KDM7A, KDR, KHDRBS1, KHK, KIF11, KIF20B, KIF26B, KIF5A, KIR2DL1, KIR2DL2, KIR2DL3, KIR2DS1, KIR3DL2, KISS1, KISS1R, KIT, KITLG, KLB, KLF4, KLK1, KLK14, KLK2, KLK3, KLK4, KLK5, KLK6, KLK7, KLK8, KLKB1, KLRC1, KLRK1, KMO, KMT2A, KMT5A, KNG1, KPNB1, KRAS, KRT17, KRT19, KRT6A, KSR1, KYNU, L3MBTL3, LAG3, LAMB3, LAMC2, LAMP1, LAPTM4B, LATS2, LBP, LCAT, LCK, LCN2, LCT, LDHA, LDLR, LEP, LEPR, LGALS1, LGALS2, LGALS3, LGMN, LGR5, LHCGR, LIF, LIFR, LIMK1, LIMK2, LINGO1, LIPA, LIPE, LIPF, LIPG, LMO2, LNPEP, LONP1, LOX, LOXL2, LPA, LPAR1, LPAR2, LPAR3, LPAR4, LPAR5, LPAR6, LPL, LRP1, LRP2, LRP6, LRRK2, LSM1, LSS, LTA, LTA4H, LTB, LTB4R, LTB4R2, LTBR, LTC4S, LTF, LTK, LY6D, LY75, LY9, LY96, LYN, LYVE1, LYZ, M6PR, MAD1L1, MADCAM1, MAG, MAGEA1, MAGEA2, MAGEA3, MAGEA4, MAGEC1, MAGEC2, MAN2A1, MANF, MAOA, MAOB, MAP2K1, MAP2K2, MAP2K5, MAP2K7, MAP3K1, MAP3K10, MAP3K11, MAP3K14, MAP3K19, MAP3K2, MAP3K20, MAP3K3, MAP3K4, MAP3K5, MAP3K6, MAP3K7, MAP3K8, MAP3K9, MAP4, MAP4K1, MAP4K2, MAP4K3, MAP4K4, MAPK1, MAPK10, MAPK11, MAPK12, MAPK14, MAPK3, MAPK7, MAPK8, MAPK9, MAPKAP1, MAPKAPK2, MAPKAPK3, MAPKAPK5, MAPT, MARCKS, MARK3, MAS1, MASP2, MBL2, MBNL2, MBOAT4, MBP, MBTPS1, MC1R, MC3R, MC4R, MC5R, MCAM, MCHR1, MCHR2, MCL1, MCM6, MCM7, MCOLN1, MCOLN3, MDK, MDM2, MECP2, MELK, MERTK, MET, METAP1, METAP2, MFGE8, MGAM, MGLL, MGMT, MIF, MKI67, MKRN1, MLANA, MLH1, MLNR, MME, MMP1, MMP10, MMP11, MMP12, MMP13, MMP14, MMP15, MMP16, MMP2, MMP21, MMP3, MMP7, MMP8, MMP9, MMUT, MOG, MPL, MPO, MRC1, MRC2, MRGPRX2, MS4A1, MSH2, MSI1, MSI2, MSLN, MSMB, MSR1, MST1R, MSTN, MT-ND3, MTA1, MTAP, MTDH, MTF1, MTHFR, MTM1, MTMR1, MTNR1A, MTNR1B, MTOR, MTR, MUC1, MUC15, MUC16, MUC5AC, MUSK, MVD, MVK, MYB, MYBPC3, MYC, MYCBP, MYCN, MYD88, MYH2, MYH7, MYLK, MYLK2, NAAA, NAALAD2, NACC1, NAE1, NAMPT, NCF1, NCK1, NCOA3, NCOA4, NCSTN, NDUFA13, NECTIN4, NEDD9, NEK1, NEK2, NEK6, NEK7, NELL1, NES, NFE2L2, NFKB1, NFKB2, NGF, NGFR, NISCH, NKX3-1, NLRP1, NLRP3, NME1, NME9, NMUR1, NMUR2, NOD1, NOD2, NODAL, NOP2, NOS1, NOS2, NOS3, NOTCH1, NOTCH2, NOTCH3, NOTCH4, NOX1, NOX4, NPEPPS, NPFFR1, NPFFR2, NPM1, NPPB, NPPC, NPR1, NPR2, NPR3, NPSR1, NPTX2, NPY, NPY1R, NPY2R, NPY4R, NPY5R, NQO1, NQO2, NR0B1, NR0B2, NR1D1, NR1H2, NR1H3, NR1I2, NR3C1, NR3C2, NR4A1, NR4A2, NR5A2, NRAS, NRG1, NRN1, NRP1, NRP2, NSD1, NT5E, NTF3, NTF4, NTN1, NTRK1, NTRK2, NTRK3, NTSR1, NTSR2, NUAK1, NUAK2, NUCB1, NUCLEOLIN, NUDT3, NUF2, OAT, ODC1, OGA, OGDH, OGFR, OLR1, OPA1, OPHN1, OPRD1, OPRK1, OPRL1, OPRM1, OR51E2, ORAI1, OSCAR, OSM, OSMR, OXER1, OXGR1, OXSR1, OXTR, P2RX1, P2RX3, P2RX4, P2RX7, P2RY1, P2RY10, P2RY11, P2RY13, P2RY14, P2RY2, P2RY4, P2RY6, P2RY8, P4HA1, PADI3, PADI4, PAGE5, PAH, PAK1, PAK2, PAK4, PAOX, PARP1, PARP3, PASK, PAX5, PBK, PBRM1, PCNA, PCSK1, PCSK2, PCSK4, PCSK5, PCSK6, PCSK7, PCSK9, PCYT1B, PDCD2, PDE10A, PDE11A, PDE1A, PDE1B, PDE1C, PDE2A, PDE3B, PDE4A, PDE4B, PDE4C, PDE4D, PDE5A, PDE7A, PDE7B, PDE9A, PDGFA, PDGFB, PDGFC, PDGFD, PDGFRA, PDGFRB, PDK2, PDK3, PDPK1, PDXK, PDXP, PDZK1, PECAM1, PEMT, PEPD, PFKFB2, PFKFB3, PGA5, PGC, PGD, PGF, PGGT1B, PGR, PGRMC1, PHB1, PHF8, PHGDH, PHKG2, PI4KB, PIGL, PIGU, PIK3CA, PIK3CB, PIK3CD, PIK3CG, PIM1, PIM2, PIM3, PIN1, PINX1, PIP5K1A, PKD2L1, PKM, PKMYT1, PKN1, PKN2, PKN3, PLA2G1B, PLA2G2A, PLA2G4A, PLA2G4C, PLA2G7, PLAC1, PLAT, PLAU, PLAUR, PLCB1, PLD1, PLD2, PLEKHA5, PLG, PLIN1, PLK1, PLK2, PLK4, PLN, PLOD1, PLP2, PLTP, PLXDC1, PMEL, PMS1, PMVK, PNLIP, PNMT, PNP, PNPLA6, POLA1, POLR2G, POMC, PON1, POR, PORCN, POSTN, PPARD, PPARG, PPARGC1B, PPIB, PPID, PPIF, PPM1D, PPME1, PPOX, PPP2CA, PPP2R5A, PPT1, PPY, PRAME, PRCP, PRDX4, PRDX5, PREP, PREPL, PRG4, PRKACA, PRKAR1A, PRKAR2B, PRKCA, PRKCB, PRKCD, PRKCE, PRKCG, PRKCH, PRKCI, PRKCQ, PRKCZ, PRKD1, PRKDC, PRKG1, PRKG2, PRL, PRLR, PRMT1, PRMT3, PRMT5, PRMT7, PRNP, PROC, PROKR1, PROKR2, PROM1, PRSS1, PRSS12, PRSS8, PRTN3, PSCA, PSEN1, PSEN2, PSENEN, PSMB5, PSMB8, PSMD10, PTAFR, PTBP1, PTEN, PTGDR, PTGDR2, PTGER1, PTGER2, PTGER3, PTGER4, PTGES, PTGFR, PTGIR, PTGIS, PTGS1, PTGS2, PTH, PTH2R, PTK2, PTK2B, PTK6, PTN, PTP4A1, PTP4A2, PTP4A3, PTPN1, PTPN11, PTPN13, PTPN14, PTPN6, PTPRB, PTPRC, PTPRJ, PTPRZ1, PYGM, PYY, QPCT, RAB22A, RAB7A, RAB9A, RAC1, RAD51, RAF1, RALBP1, RAPGEF4, RARA, RARB, RARG, RASA1, RBBP9, RBCK1, RBP4, RBP5, RBPJ, RCE1, RCVRN, RECK, REG3A, REG4, REL, RENBP, RET, RGS12, RGS16, RGS2, RGS4, RGS6, RGS8, RHAG, RHCG, RHD, RHO, RHOA, RHOB, RIC8A, RIC8B, RICTOR, RIGI, RIPK1, RIPK2, RNASEL, RNF34, RNF43, RNF7, RNMT, RNPEP, ROBO4, ROCK1, ROCK2, RORA, RORB, RORC, ROS1, RPE65, RPS12, RPS6KA1, RPS6KA2, RPS6KA3, RPS6KA5, RPS6KA6, RPS6KB1, RRM1, RRM2, RS1, RSPO1, RTN4, RTN4R, RUNX2, RUNX3, RXFP1, RXFP3, RXRA, RXRB, RXRG, RYR1, S100A12, S100A4, S100A6, S100A8, S100A9, S100B, S1PR1, S1PR2, S1PR3, S1PR4, S1PR5, SACK1B, SACK1D, SBK3, SCAP, SCARB1, SCD, SCGB1A1, SCGB1D2, SCGB2A2, SCN11A, SCN1A, SCN2A, SCN4A, SCN8A, SCN9A, SCNN1A, SCNN1B, SCNN1D, SCNN1G, SCT, SCUBE2, SDC1, SDC2, SELE, SELL, SELP, SELPLG, SEMA4D, SENP1, SENP8, SERPINA1, SERPINA6, SERPINB5, SERPINC1, SERPIND1, SERPINE1, SERPINF1, SERPING1, SERPINI2, SETD7, SFRP4, SFTPD, SGCA, SGCG, SGK1, SGO1, SGPL1, SGPP1, SGSH, SH2B3, SHH, SIGLEC15, SIK1, SIK2, SIK3, SIRT1, SIRT2, SKP2, SLAMF6, SLAMF7, SLC10A2, SLC11A2, SLC12A4, SLC12A5, SLC12A6, SLC12A7, SLC13A5, SLC15A1, SLC15A2, SLC15A3, SLC15A4, SLC16A1, SLC16A3, SLC17A5, SLC18A3, SLC19A1, SLC19A2, SLC19A3, SLC1A1, SLC1A2, SLC1A3, SLC1A5, SLC1A6, SLC1A7, SLC22A12, SLC23A1, SLC25A1, SLC25A4, SLC26A4, SLC26A9, SLC27A4, SLC28A2, SLC29A4, SLC2A1, SLC2A12, SLC2A4, SLC30A8, SLC33A1, SLC34A2, SLC36A1, SLC36A2, SLC37A4, SLC38A1, SLC38A2, SLC38A3, SLC38A4, SLC38A5, SLC39A6, SLC3A2, SLC40A1, SLC44A4, SLC46A1, SLC47A1, SLC47A2, SLC52A2, SLC5A1, SLC5A2, SLC5A4, SLC5A5, SLC5A7, SLC6A1, SLC6A11, SLC6A12, SLC6A14, SLC6A2, SLC6A4, SLC6A5, SLC6A7, SLC6A9, SLC7A1, SLC7A11, SLC7A5, SLC8A1, SLC9A1, SLC9A3, SLCO1A2, SLCO1B1, SLCO1B3, SLCO1C1, SLCO2A1, SLCO2B1, SLCO3A1, SLCO4A1, SLCO4C1, SLITRK6, SLK, SMAD1, SMAD6, SMAD7, SMARCA4, SMC2, SMN1, SMN2, SMPD2, SMPD4, SMYD2, SNCA, SNCG, SOAT2, SOCS1, SOCS3, SOD1, SOD2, SORD, SOST, SOX2, SOX5, SP1, SPAG6, SPARC, SPDEF, SPHK1, SPHK2, SPN, SPOCK1, SPP1, SPTBN1, SQSTM1, SRC, SRD5A1, SRD5A2, SREBF1, SRMS, SRPK1, SRPK2, SRR, SRSF12, SSRP1, SSTR1, SSTR2, SSTR3, SSTR4, SSTR5, SSX2IP, ST14, ST3GAL5, ST8SIA4, STAB1, STAB2, STAT1, STAT3, STAT6, STC1, STC2, STEAP1, STEAP2, STK16, STK17A, STK32B, STK33, STK36, STK38, STK38L, STK4, STMN1, STOML2, STS, STXBP4, SUCNR1, SUGT1, SUV39H1, SVIL, SYK, SYVN1, TAAR5, TACC3, TACR1, TACR2, TACR3, TAF2, TAGLN, TAOK1, TAOK3, TARDBP, TBK1, TBL1XR1, TBX21, TBXA2R, TBXAS1, TBXT, TCF7L2, TCIRG1, TCL1A, TDP1, TDP2, TEC, TEK, TEP1, TERF1, TERF2, TERT, TESK1, TESK2, TF, TFAP2A, TFF1, TFPI, TFRC, TGFA, TGFB1, TGFB2, TGFB3, TGFBR1, TGFBR2, TGM2, TH, THBD, THBS1, THRA, THRB, TIAM1, TIE1, TK1, TKT, TLN1, TLR2, TLR3, TLR4, TLR5, TLR6, TLR8, TLR9, TMBIM6, TMEM219, TMPRSS11D, TMPRSS15, TMPRSS2, TMPRSS6, TMSB4X, TNC, TNF, TNFAIP3, TNFRSF10A, TNFRSF10B, TNFRSF11A, TNFRSF11B, TNFRSF12A, TNFRSF13B, TNFRSF13C, TNFRSF14, TNFRSF17, TNFRSF18, TNFRSF1A, TNFRSF1B, TNFRSF4, TNFRSF8, TNFRSF9, TNFSF10, TNFSF11, TNFSF12, TNFSF13, TNFSF13B, TNFSF14, TNFSF15, TNFSF4, TNIK, TNK1, TNK2, TNNC2, TNNI3, TNNT2, TNS4, TOP1, TOP2A, TOR1A, TP53, TP53BP1, TPBG, TPCN1, TPCN2, TPH1, TPH2, TPO, TPP1, TPP2, TPSD1, TPT1, TRAF6, TRH, TRHR, TRIM24, TRIP12, TRPA1, TRPC1, TRPC3, TRPC4, TRPC5, TRPC6, TRPC7, TRPM1, TRPM2, TRPM3, TRPM4, TRPM5, TRPM6, TRPM7, TRPV1, TRPV2, TRPV3, TRPV4, TRPV6, TSG101, TSHR, TSLP, TSPAN7, TSPO, TSSK2, TTBK2, TTK, TTR, TUBA1C, TUBB1, TUSC2, TXK, TXN, TXNIP, TXNRD3, TYK2, TYMP, TYMS, TYR, TYRO3, TYRP1, UBA3, UBE2E2, UBE3A, UCHL1, UCHL3, UCP1, UCP2, UCP3, ULK1, ULK3, UMPS, UNC13B, USP1, USP2, USP37, USP5, USP7, USP8, UTRN, UTS2, UTS2R, VANGL1, VCAM1, VCP, VDAC2, VDAC3, VDR, VEGFA, VEGFB, VEGFC, VEGFD, VHL, VIP, VIPR1, VIPR2, VTCN1, VWF, WAS, WDR5, WEE1, WNK3, WNT5A, WNT7A, WT1, WWP1, WWP2, XDH, XIAP, XPA, XPNPEP2, XPO1, XRCC5, YAP1, YES1, YOD1, YWHAH, YY1AP1, ZAP70, ZEB2, ZFAND5, ZNF146, ZNF202, ZNF217
Column: table5.xlsx-Table_S5-Unnamed_2
Caption: Click here for additional data file

Paper: PMC7982744 (part 1 of 2)
